Paper: PMC9778305
Source: Rummagene, which extracts columns of genes from supplementary tables. Genes are given as human symbols even where the study used another organism, and not in the table's order.

Column: genes-13-02218.pdf-3-CUL7
Genes (8): BCO1, DPH1, DUSP26, GSTM3, HIGD1C, OR1L8, SLC19A1, ZMIZ2

Column: genes-13-02218.pdf-5-Unnamed_0
Genes (19): ASCC1, DBF4, DDX39B, DYNC1LI1, GFI1, LAMB1, LIPH, MYOC, NFE2L2, NHSL3, PARP6, PRND, RASSF1, RBPMS, SF3A2, SNAPC5, TWF2, U2SURP, ZMAT2
